Source: Rummagene, which extracts columns of genes from supplementary tables. Genes are given as human symbols even where the study used another organism, and not in the table's order.

Genes (9): IL6 IL5 IL13 IL10 GAPDH IL4 FGL2 IL17A COL1A1
Column: 41598_2017_Article_11703.nxml--Gene
Caption: Bio-Rad, Hercules, CA with the SYBR Green PCR premix (TaKaRa, Dalian, China) as described previously**1**  Sequences of the qRT-PCR primersActa2COL1A1IFN-γTNF-αIL-6IL-4IL-5IL-10IL-13IL-17ATGF-β1FGL2GAPDH

Paper: PMC5593833
